Paper: PMC12721125 (part 82 of 164)
Source: Rummagene, which extracts columns of genes from supplementary tables. Genes are given as human symbols even where the study used another organism, and not in the table's order.

Column: peerj-13-20467-s006.xlsx-c5_go_v2023_2_Hs_symbols-Unnamed_241
Genes (706): ELF4, CYBA, RUNX1, HS2ST1, KCNIP2, LIMS1, FAM3D, UBE2J2, MEGF8, SERPINA2, ZNF827, GNAI2, IFT140, JUNB, OR4B1, GIGYF1, MYH11, KCNK16, PBX1, PDPN, PLAU, HTT, CHMP5, TRPM4, LRRK2, BCL11B, LAPTM5, CNBP, PTPRS, YIPF5, HCRTR1, EDA, OPA1, TRPC3, CD40, HOXB8, PIGA, RNF14, MECP2, MCUR1, NR1H2, LPP, CLCA1, CD58, COQ2, SNX10, MFSD2B, PLK3, MYO3B, LCAT, LSM1, NAV3, HEPACAM, EGFR, SMAD7, YBX3, TFAP2A, DNASE2B, PZP, TNFRSF13C, PGM2, ITGA11, SLC25A21, GABRA5, IRS2, CLN6, HEYL, ICE1, CX3CL1, SEMA4F, DMC1, NUMA1, SORBS1, CDNF, TCF7L2, GLRA1, PRRX1, GALNT9, TMTC2, NFKB1, STRA8, OAZ3, EPB41, CLCN3, QNG1, TMC8, TLR6, RNF41, RSL1D1, ERN1, SLCO5A1, ULBP1, SH3GL3, PARK7, SACK1E, SYT4, CORO1C, PUM2, FOXD1, CXCR4, LRFN4, SORL1, FKBP10, CNEP1R1, IL36A, DNAL1, CRYBB3, KCNT1, NF2, CWC25, DMRT3, EIF4A2, ECEL1, MRPL41, RPGR, RIPK2, DHRS9, SYCP2L, NTN4, SLIT2, TBX18, IRAK2, UCN, KLHL3, SMC5, KIF25, DHX30, ATP8B1, POMGNT1, TBC1D10C, P2RX7, EML1, SIGLEC1, UTP18, IGF1R, SACK1B, CDK5R2, MEF2A, PACC1, MAP10, CYP3A43, CXCL12, ERC2, AQP8, PRG2, UQCRHL, EDN1, MMD, ZBTB7A, RNF112, TBX2, PLSCR1, HMGA2, NCOA1, MCU, SMAD4, EREG, MAGEL2, CNTN1, RBM14, IL13RA2, SDC1, KCNA10, RARA, RILP, DAPL1, CDCA5, FGF21, PTPN6, MAPRE2, ITGB3, MC1R, CEP89, DDR1, SOX9, SYCE1L, FUS, DIS3, CHMP2B, PIKFYVE, EFCAB7, TEAD2, CLSTN2, EMC6, KCNK15, EXOSC10, CD101, OR51A7, CEMIP, RNF212B, CFAP100, STXBP4, KIF2C, MDK, MYO18A, OGG1, HDAC1, ERBB4, ENTREP1, SPTA1, NETO1, KIF2B, TRAPPC6A, PATL1, HLA-F, HNRNPR, MAPT, TLR8, NRG3, CHRNA7, PIK3R1, PROX1, FUT7, HIF1A, SFTPD, CABS1, MCOLN3, EIF5A2, GOLPH3L, PLA2G2C, LRFN5, SMPD3, EFNA5, KL, NPM1, SLC9D1, TMOD3, PTH1R, LAMTOR5, DNAH11, JAK3, EPPIN, PRKACA, HJURP, DDOST, TNNI3K, TGFBR3, DHX29, TARDBP, PHB2, NDEL1, WDR5, POU4F2, CEP290, CD27, RARS1, ELK1, COPS3, CHEK1, F13B, SENP2, JUN, RCAN1, GPI, LEP, SLC22A3, PSMA5, WRAP73, NUDT8, TLE5, ELOVL4, FOXN3, ZNF675, EOMES, KLF14, SH3BP5, CD99, GPER1, MED25, STAMBP, REEP2, OR4K17, PLA2G10, RPS19, IL2, TRAM1, HOMER2, PRR5L, MLX, RAB12, RBM8A, SKP2, NFKB2, SIRT6, IL1B, REG3G, CDKN1C, RAD9B, PDX1, WNT16, ENPP1, OR2A7, CCNT1, ITPKB, MRTFA, SIRPB1, GPX1, LGI3, RPS6, CHRM4, STAB1, CDC14A, MYO6, DMRTC2, ESR1, SNX13, RCSD1, CENPT, HDAC8, ZFP36L1, CYSRT1, RALB, RBM10, MAPK8, TRPV1, THY1, FIG4, GSTA1, RELA, LBP, NDUFS1, PSG11, SRC, TRIM21, SF1, CTSH, LMBRD1, VIP, DYNC1LI1, CENPV, E4F1, PLEKHA1, FOXC1, KCNJ14, PRKCH, VSIG4, PTPRC, LIMK2, FN3K, ELMO3, CASTOR2, PAX6, NFE2L2, HLX, CLCN2, TNF, CACNB1, GSK3A, KYAT3, TMOD2, FGF9, CRKL, EHF, EIF6, RIPK3, EGF, MRNIP, H3-3A, H2AJ, SLC38A1, SCN1A, TTN, GRIK1, CACNG1, EIF4G2, TRPV4, ZG16, FANCF, IHH, PP2D1, COL1A2, GDPD1, RIMS2, PSD, MRPL1, ENSA, GZMH, RNF212, CNTROB, KLF11, PAK2, RELB, PCSK9, DEFB119, OVCH1, HDAC3, OR4C6, GRIP1, GPAT4, TJP1, EYA1, RET, MAP3K13, MAP2, CAV1, DLG1, KLRK1, SQSTM1, GFAP, TBXA2R, NCAPH2, BUB1B, CLN8, IL26, CSPP1, CLRN1, WNT3A, EDEM3, CHRNA9, FCHSD1, CDKN2A, FMR1, S100A12, GAD1, FLOT1, PRKCSH, CARD10, SAA1, SYNJ1, PLK5, MYF6, CD5L, STX4, PTPRT, TOP2B, SLC6A19, F2RL1, NRARP, GRPEL2, CCL18, PPEF2, GNAI1, EZH2, RERE, IARS1, SLC19A2, SKP1, CYP4F11, MYRIP, PLCD1, CD81, CDC42BPB, IRAK3, CHRM5, PLEK, HMOX1, SLC9A8, CCDC88A, WNT3, PDE3B, SPTLC1, MPRIP, PELO, GLCE, DLX5, FLCN, DENR, KCNH1, TRIP13, OCSTAMP, NSFL1C, KCNB1, DACT3, SLC1A1, WNT8A, CDC42EP5, SHANK2, RIF1, RORC, FGF2, LAMP1, SLC44A1, LIMCH1, VIM, PIK3CG, EXOC2, GABRB3, COX17, IL4I1, SOBP, NLRX1, CCL5, CDCA8, GLRA3, PABPC1, LDLR, NRG1, ENO4, PLEC, CCR5, KRT12, EPHA2, TTBK1, OVOL2, PAK1IP1, GPR15, CDH6, KNG1, MAP4, RAB8A, LINGO4, LRSAM1, WWP2, EDNRB, RNASEL, SLCO3A1, MRTFB, RIC1, RXRB, MAP3K4, DEPTOR, PARVB, TNFSF11, MEN1, DAZAP1, STPG4, HRH1, PCNA, VPS33B, CLBA1, CHRNA3, SMAD1, WNT2, MAD1L1, MEPCE, PTN, LARP1, FGF3, SLMAP, SCT, TH, KIF5B, TGFB2, TSPAN13, F11R, FZD7, HGFAC, IFT74, E2F4, PID1, LRGUK, SLX1B, SOX13, DBNL, IRAK4, CYP1B1, KCMF1, HIPK3, PLCB2, PTPN9, ITGAE, FIGLA, SYS1, DZANK1, PARP1, DENND1C, RAD23B, KCNB2, CNOT1, CCNE2, XRN1, DPP4, MPP1, SYCP3, IDO1, LYRM7, GHITM, GK2, VTA1, IFI16, GSK3B, TCL1B, HJV, ZEB1, SRD5A1, WNT5A, CHRNA10, GPS2, RHOU, PBX2, SMARCD1, CHRDL1, CTHRC1, TACR2, IFNG, GTPBP1, ZNF580, MFAP5, EPO, ZNHIT6, PEX16, SPAG6, PAXBP1, RARB, SLC25A20, MME, FBXW5, DUSP2, KITLG, BPIFA1, SYAP1, PDGFB, KMT5C, DONSON, DRD2, DERA, RAB11A, VHL, PTGIS, HEG1, CTSD, MFF, CDC42EP1, MTMR6, WAPL, LMOD2, GATA1, RAD9A, MARCHF7, THRB, PMPCB, HOXB6, DERL2, INPP5E, PTCHD1, RASGRP4, CTSS, CD74, SUN1, DNMT1, GATA4, GRHL2, MAEA, CDK5R1, CASK, CREB1, TTC21B, IGF1, PSEN1, HCFC1, TFE3, INHBA, HCN3, TFRC, MX1, CXCL10, PIWIL1, SNX7, FLRT2, NCK1, ITIH2, TNC, LTV1, STRA6, CDK2, CX3CR1, H3C11, RHOA, KCNJ8, DUSP29, CYP1A2, CTDNEP1, MGAT4D, MARCHF3, RASL10B, XCL1, MYH8, PIM1, TLR7, SRPRB, IFNK, SAXO2, FOXP1, PYCARD, HSPA1L, SEMA3A, ENPP7, SMURF1, KAT2B, ORAI3, VAMP1, FGF19, IGFBP3, DHH, SOCS4, TANK, CCR7, FZR1, NFKBIA, DAXX, USP17L2, ETV6, SCARB1, TRIM5, FGF16, HOXA11, TBC1D21, RAB11FIP2, MTOR, TPR, RAB33A, ZNF335, PIK3R6, RBX1, MTCL1, PPP3CA

Column: peerj-13-20467-s006.xlsx-c5_go_v2023_2_Hs_symbols-Unnamed_242
Genes (718): PSEN1, DAZL, LEP, WDR5B, EDAR, TBC1D7, SGIP1, SLC25A21, RHOH, NMI, EMC10, KYNU, NIBAN2, NDNF, CHST11, EFNA1, MGAT5, CD99L2, KIF2C, TUBA1A, DMRT1, LILRB1, ZC3HC1, F2R, DRD1, MPZL1, RAD9B, PER2, CHRNA2, CTSV, SIRPA, CDC45, TLR8, SYNJ1, PRKRIP1, COX18, TMEM161B, SYAP1, MT-ATP6, CX3CR1, CLOCK, MED26, CYBB, ITGA2, MAF, LARP1B, RPS6, RAG1, TLR9, RIGI, GPM6A, UBAC2, POM121C, NFYB, HPN, FGF2, HOXA9, SUPT16H, MLXIPL, SPTLC2, PLCE1, HCN4, KCNK17, CTSG, PAG1, MAPRE3, BRD1, SLC11A1, DNAH12, GAD2, BCO1, CDKN1A, LRP4, RGPD1, SMARCD2, RASIP1, ERFE, SORD, CLPX, ARG1, SNX18, YLPM1, CCR6, SLX4, GRIK2, KIF3A, DUSP4, CAVIN1, TPX2, FADD, EMC7, INPP5F, CDON, CCL19, TMOD3, KCNC1, CXCR4, DEFB121, ZMPSTE24, CD40LG, PATL2, PTPRU, MSX1, SNW1, CXCL10, E2F5, KLB, IRS4, HDAC4, VPS35, SH3RF1, GRIP2, HSPA2, PROC, SRF, FOXP3, FER, TNFSF10, DHX33, SLIT2, EAF1, FZD8, MYB, FOXF2, RARG, PHOX2B, FGF23, GSTA2, GNAI2, TMOD4, EEF2K, CDKN2B, HLA-G, PCID2, EPO, MDM2, KLK14, TCF7L2, HNRNPU, LCLAT1, MED1, VPS4A, PSMB6, METTL21C, CUL3, RET, GIGYF2, MYOD1, TBX20, PRKCD, IFI6, PKD1, MYOF, HDAC9, PHKA1, GALNTL6, LRFN5, FAM86B1, RXRG, POLR3B, MRGPRX2, LIMK1, CEP295, NDUFS2, SLC25A44, ZNF365, PSG2, HMCN1, POPDC1, PDE8B, PTPRA, ERBB2, NADK, SLCO6A1, IHH, DRD3, KAT5, SPAG8, MRPL10, SLC1A2, PSMA6, RNF5, ELAC1, SYNJ2, HRH2, KCNT2, MFSD2A, SLC6A2, GLRX3, SHANK3, TACR3, VSIR, PARVG, CD55, GATA2, HGS, GDPD3, ITIH4, CD14, CYP26A1, PLCB3, RPS24, CFAP73, PTBP1, EPB41L1, STXBP3, IGFBP5, JAG1, GRAMD4, PLPPR5, ZBTB7B, FLRT3, MMD2, RELA, SLC44A2, FLT1, FGF8, PDE4DIP, KLF4, SCN1B, RIPOR1, ECM1, HMOX1, MARCHF8, DCDC2, CD84, CD70, PLK4, ENPP1, GRHL3, CCDC88B, STAB2, MET, REEP5, NKX6-1, SOX17, SYCP2, DHRSX, CWC27, MRTFB, SUV39H1, SNX11, CPNE6, SLC9A9, UQCRQ, PSENEN, MYH9, OLFML2A, CHRNA7, GABRD, RAB33B, F2, ELOVL5, MZB1, CNOT9, CYP4F12, LARS1, CDO1, HMGB1, MAP1B, RDX, ATP8B2, TRPM4, SUN2, CDH7, LEPROT, LAX1, PDGFRA, TGFB3, CD81, SEPTIN2, CYP19A1, SLFN11, KDM1B, CXCL12, CLCC1, LPXN, IL36B, CDC42BPG, EPHA1, RBX1, EEF1A1, EXOSC2, NPPA, PUM2, SMARCA2, SOD1, GJB6, ROCK1, TFEB, DCAF6, CCNF, CDC14B, PNPT1, SFRP1, XRCC5, RHOQ, CHEK2, ZFP36L2, GPIHBP1, TRPM5, REG4, SRC, DAAM1, PDS5A, IGF1R, TESC, KCNE1, NF1, JMJD6, CYP3A5, OTOP1, PTPN23, CACNG2, DNMT3A, ETS1, EDN3, N4BP1, TNF, STXBP1, SLC12A2, SPAG5, DGKQ, OSER1, RASL11A, PPP3CB, PLA2G2D, OR4D1, MAPKAPK2, TNFRSF14, LMX1A, PDLIM4, TNNT2, TMTC3, OR4C11, DMRTA2, DHX32, FAN1, FAM8A1, YAP1, TMED2, MYH14, COPS5, RETN, FKBP8, NRP1, DIS3L2, EGLN2, DBI, CFTR, SLN, IRF1, MGAT3, HMBOX1, PLPP6, ZEB2, H3-3B, MAP9, MLH1, HOXB7, RNF113A, CHST2, IGFBP4, SERF1A, PCM1, KCNMA1, CDH1, SERPINA3, CRYGD, FGFBP1, IL4R, PKP2, PIWIL2, SASH1, OR2AE1, CXCL13, CDH5, RNF125, RIMS3, TAF1L, TIRAP, SRCIN1, KCNA2, CHRFAM7A, MAGEF1, NCK1, NDC80, SMOC1, TP53, RAB11FIP5, SYCP3, HTR2A, EFNB2, IDO2, CHRNB1, PBX3, HNF1B, KAT2A, LZTS1, GK5, NR1H3, IMPG2, H2AL3, PINK1, RALBP1, EDN1, MAPKAP1, RBP4, FOXG1, PDK2, HDAC6, TRIM22, GLRB, CYP1B1, PPA2, FAM110C, KCNJ15, COBL, ENPP3, NEK1, LNPEP, MIA3, RNH1, MEF2A, NCOR2, CACNB2, FEZ1, PLP1, GSN, IGF2, TNC, PSMB1, NFKBIB, HOMER3, SPATA33, CLCN3, SECISBP2, ENPP2, NPPB, GOLPH3, SACK1F, SELENOM, CD274, PLEKHN1, TCP11, TTC21B, EPHA4, RNF144A, RNF183, IL20RA, ESR2, KNDC1, MTUS1, RPS7, CCNT2, P2RY1, CCL7, PTK2B, UNC13A, CNGB1, SLIT3, FN3KRP, RCVRN, EIF5AL1, P4HB, TBX21, TBX19, GPD1, PTPRB, PPIA, LUC7L, GATAD2A, ERBIN, CNOT10, POMGNT2, GPR4, CHRNA1, LPAR1, ERMAP, TSPO, P2RX7, HMCES, XCL2, TCIRG1, FOXH1, SMURF2, MTMR9, CREB3L1, MCM2, SIVA1, SPI1, GFI1B, IFI27, ZRSR2, EP300, IARS2, GORASP1, ITGAL, MMP12, FGF18, GLDC, H3C12, TJP2, TM7SF2, TWIST1, TAPBP, IRAK3, LEF1, YWHAE, FBXL22, COPG1, TFAP2B, IFNL1, EPDR1, EIF4B, FIGNL1, ZNF146, WTIP, L1CAM, RARB, PIK3CB, EN1, PILRB, DERL3, PDE4B, PABPN1L, PDCD11, ENDOU, EGFR, E2F1, CDH13, SEMA4G, CRYBG3, HAX1, H2AB1, PUS1, PIGB, TRPV5, MARK1, PAK3, FBXL20, PTEN, DOC2A, TBC1D22A, INAVA, HLA-DRB1, OGDH, FNIP1, PDXP, EIF5A, MPDU1, HELT, CLSTN3, DLL4, PALB2, FOXO4, NHERF1, RICTOR, CNTN2, RUNX3, PSD2, FUT8, VTI1A, HJV, DAND5, COL27A1, SAG, CPS1, TRAM1L1, QARS1, LOC102724560, JAM3, CEP120, DPF1, CAV1, RBM46, CDC16, LMOD3, RAB8B, PIK3R2, TRIM71, CHMP3, PICK1, HCRTR2, SLC22A4, SOCS5, HCFC2, HNRNPK, VAT1, SCARB2, CRLF1, IL18, TRPC4AP, PEX19, SH3BP5L, MAPK1, GABRA6, SLC1A1, WRN, CSTPP1, CDKL2, KCNJ16, SMAD3, CENPU, CLDN18, CLCN4, IGF1, PIP5K1A, EXOC3, LAMB2, SSR1, CTDP1, WNK4, RILP, DNA2, CAD, TFDP1, OR51B2, TMSB4X, ETV7, JUNB, MRPL42, MADCAM1, S100A2, GGT5, RAB11FIP2, SEMA3B, IFT172, CARD11, CTNNA1, TRAPPC6B, MTPN, UQCR10, VIP, GSK3A, SOX5, KCNIP3, TRH, FANCG, HVCN1, LMTK2, RBM11, ERN2, KCNK16, DGAT1, DHX36, NAPA, INIP, DNAH1, CLSTN1, FLT4, CER1, RARS2, NCK2, VIPR2, PPIE, MAP2K1, PCNA, SLC38A3, KCNJ10, CAMK2A, PTPRC, ULBP2, GAPVD1, GNAI3, OVCH2, LCK, GRIN2B, GZMK, DGKD, RNF8, MAP7D1, LRRC43, CHMP6, PSMD10, RGS2, TGFB1, MSH2, STAC, RNF212B, DDR2, SDC4, PTPN2, FXR1, SF3A1, COA8, PLA2G4C, LRRTM1, DNASE1, GPSM3, NSG1, OR4K2, DNAL4, UBE4A, GFI1, CPEB3, TSC22D4, RNF41, TWF1, PIP4K2A, KIF5C, DZIP1, WNT5A, FIS1, SMC6, RAB13, TNNC1, LAPTM5, MACROH2A1, RALB, NUP35, SYNC, PLIN5, METRN, WNT3A, HACL2, UTP20, METTL1

Column: peerj-13-20467-s006.xlsx-c5_go_v2023_2_Hs_symbols-Unnamed_243
Genes (717): EP300, XG, TP53INP1, TRAPPC9, KCNK18, TUBA1A, STK11, GATAD2B, VCP, NINJ1, LMAN2, FRK, TBC1D22B, MCPH1, SLC22A5, GLIPR2, PEAK3, KCNA3, EPB41L2, ITGAM, SEMA5A, DUSP5, CPNE1, MT-ATP8, FGF2, PROZ, INO80, ZFHX3, RNF135, HMGA1, RARA, PCDH12, ROCK2, LRP4, HMGA2, CAPN1, KPNB1, PLCB1, CDC5L, PLCG1, METTL4, SERPINB3, GORASP2, GIT1, EPN1, SCNN1B, FKBP8, FLII, GOT1, MTBP, GSK3B, PLXNA1, FLT3, MED27, TGFA, TNFSF11, TFAP2B, LPCAT1, GDPD5, SDCBP, CARD14, FANCM, MALT1, ING2, STAC2, WRNIP1, GSTM2, PAWR, RLIG1, TMEM38A, MAP3K7, CALR, EGF, PRKD1, GJC2, POLE3, IDS, HECW1, HSPA5, BCO2, PSRC1, IFT25, PSMB7, GPD1L, LATS1, CFTR, HAND1, LRRC24, EPHA2, SRD5A3, IFNAR1, SHC4, TNFRSF11A, CDC14C, TNF, NDN, RFLNA, SH3RF2, FZR1, REEP6, GZMM, RB1, IRAK4, METTL15, HPGD, IGFBP2, OXR1, CYP1B1, CECR2, CHRM1, MTLN, PDK4, CLSTN2, CNTN4, KIFBP, DPP4, EDNRA, OR4K3, EEF1A2, RAB1A, SMOC2, TBC1D14, XIAP, GRB2, PDGFA, SLC6A20, HPN, RAB9A, ZBTB7C, PHB2, SYNGAP1, VDAC1, SOX11, SLC18A3, RNF144B, PDS5B, FNIP2, SNX6, ECT2, CLDN5, EAF2, EXOSC3, FRS2, MAP2K2, DHX37, ELF1, KIF2B, PPP3CC, RPA1, IL18R1, OR2AG1, SMTNL1, DISC1, CYFIP2, FAF1, UMOD, CTAG2, TDRD1, HRAS, MGAT5B, GASK1B, MIB1, TRPM4, YAP1, ST3GAL4, SMARCA2, RIMS4, ITIH5, TPM1, CYP26B1, ENPP3, ERN1, SF3A2, LGALS9, CDH11, FGF13, POMK, IFIH1, SELENOT, PBX4, PTPN22, PAK2, SPRED1, HCLS1, TFDP2, CRY2, ZNF207, LIMS1, SMARCA4, SLC1A2, EXOC3L1, TICAM1, GLS, GPNMB, ETNK2, TMOD4, NOD1, SFRP2, SCT, CDH10, FAM86B2, GATA3, CXCL12, FKBP6, MAOB, ENY2, GLRX5, DRD4, CSF2, TBC1D4, SOX10, PTCH2, KCNIP4, GARNL3, PJA2, LGSN, HIF1A, CYP3A7, DOT1L, TCF25, MICU1, CCNG1, PLCD1, LARP1, PITX1, JUND, FOXJ1, LPIN1, TMCO1, RPS8, LARP4, MAPKAPK3, DLX1, PTPRO, FGFR2, PAPPA, MAPT, TUNAR, DNAH5, PLK3, CCNY, RAB14, CTDSP1, SPAST, FLVCR1, MRE11, FOXRED2, MCM3, MSR1, WNT7B, FANCI, TXNDC17, MAFB, PHB1, HDAC5, EIF4E, POM121L2, WNT2, VTI1B, CDKN2C, PDGFB, SMIM22, SH3BP4, GRIK3, CDAN1, EVX1, GOLGA4, CRTAM, CAV1, NSG2, ENPP2, EPOR, TGFBR1, PSMC1, EFNA2, KCNC2, GABRB1, RASL11B, KCNMB1, IHH, HESX1, KLHDC3, PINK1, RBM12, NUP62, OR4D10, MMS19, CD74, SPAG5, PSMD10, CD160, YY1, NCAM1, PLCE1, CEP295NL, RAB12, POLR3C, MYH6, NCK2, UBASH3B, MRPL11, CLCN5, SMOX, MET, DGKA, RNF186, OR51B4, DGKQ, MAP2K7, RDX, LIPT1, ZNF488, MICALL2, CLCN4, KCNJ2, TWNK, KRAS, RNF31, CCL8, EIF5B, SERPINA4, GNAT2, MAGEA3, ITGA2B, DPF2, DNAH1, FYRD1, SOX2, CRYGA, FUT9, RARG, CXCL1, DCAF13, MMRN2, CDC37, NPR1, HPX, COMP, GGT6, CX3CL1, IFNW1, SMARCD3, LUC7L2, TLR9, ATP8B3, NONO, PPEF1, CD72, DHTKD1, PTPRG, HMGB1, KCNK17, E2F1, LIG4, CLTC, NAPA, SLC22A6, MCOLN1, HTR1B, INS, NDUFS3, HNF4A, DAB2, LCP2, MICOS10-NBL1, EDN1, SLC49A4, CHD7, CD180, LRRC61, RELB, MSMO1, MIS12, TNNI1, TAF4, CAV2, FZD9, SNCA, GAMT, OTOP2, HMOX1, SMG5, STON1, MYOG, PLA2G2E, E2F2, SLAMF1, DMTN, CD6, IFNG, VSTM5, RPS6, ZBTB7A, SECISBP2L, MTA1, FBH1, TSPO2, KANK1, IL10, SNW1, ROCK1, MOV10, DNAH14, EMC8, TMTC4, CHRNA3, PNCK, LPAR2, SUV39H2, OPRPN, RGS4, UBE4B, FHL2, DGAT2, TNKS, WDTC1, UQCRC1, CDKN1B, SEMA3C, PKD2, SCN2A, DNM1, COMMD1, DAPL1, TAS2R43, PIP5K1C, GPRIN1, DCTN1, SAFB, NTRK1, PTPRB, CACNG3, RILPL1, PRMT5, PFKFB2, TAFAZZIN, ERBB3, FN1, CHRNB2, FABP4, INHBA, RNF5, PTCD2, NR1H4, CDC20, NEK10, MAPK15, RNF114, FBXO45, CD28, PACSIN3, RHEB, IGFBP5, CHMP4A, RIPK2, NDRG4, UBE2B, RDH11, MYORG, NEURL1, PPM1E, PLPP3, ETNK1, ISL1, GRIPAP1, EFEMP2, SYP, TRAM2, CYSLTR1, KLHDC10, FGF20, ELOVL6, CXCL13, RCSD1, LAMC3, RCHY1, POLG, H2AX, TRIM24, UTP23, CTSH, VPS4B, P2RY11, SOCS6, REC8, SMAD4, CLU, CNOT11, CDH17, R3HDML, NCSTN, EHD1, IL11, HOXA11, SYNE2, SART1, NR2F2, TWF2, CBL, LMTK3, YBX1, NAPB, TRPV4, TERT, NFATC4, GNAI3, NFKBIL1, TJP3, MYD88, OR4C12, CPTP, CCDC91, DRD2, HDGF, CYB5R4, CTNNB1, KAT6A, PTPRZ1, IL6, SERF1B, CENPV, CIB1, SACK1G, PDXP, FGF9, FAM20C, CCL2, PDE4D, FAM149B1, CEBPB, SLC25A22, HNF1A, EPC1, IRF3, ZMYND10, ULBP3, S100A13, CYP4A11, SPG11, H3C2, MFN2, FAM107A, TEK, S100A9, TRUB2, H2AB2, RIDA, PTPRC, PSD3, PMAIP1, RASIP1, ESR1, OLFML2B, CDC42EP1, GPX1, ENPP1, PNP, PDIA2, PCSK1, SEPTIN7, FBXL3, PTPN1, TWIST2, IL20RB, GABRE, RPIA, PIGC, SLC27A2, EPHA4, MRPL43, CWF19L1, KCNJ16, TNFRSF1B, PYCARD, GSTK1, ERO1A, RNF41, ARG2, CHRNA10, CD86, HDAC6, EFNB3, EPHA7, CTSW, EMILIN1, COPG2, CYP4F2, KIF3A, HPCA, CDH8, GNAQ, LEPROTL1, GSC, CHAF1A, TUBB8, ELANE, SSR2, HYAL1, MAP7D3, KCNJ11, ROBO2, RDH10, USP47, TBX6, PIP4K2B, CLPP, MTSS1, DDX56, JUNB, PEX2, HDAC7, RALGDS, HM13, BRSK2, FMOD, HROB, ERCC1, CDO1, CEP131, DHX33, DIAPH1, SRC, IFT54, DEFB123, RGPD2, SRSF9, NFYC, OXSM, FES, E2F6, KCNJ3, TEX14, LBP, CNNM1, HOXB8, ZMYND11, CACNB3, KAT5, RAB34, PER2, CHMP7, NRP2, SLC39A14, CHST4, PMVK, RIF1, MYL2, TMED4, RRS1, CPT1A, PSG5, GOLGA2, DGKZ, TBX2, DNAJA1, LRFN2, NHERF2, ZFYVE19, PIN1, KLHL18, TCIRG1, MRC2, SNX9, JAK1, INTU, KIF3B, DCTN4, FPR2, LSP1, CDK1, GNA11, ZMPSTE24, RNPS1, PPIG, MAU2, PTPN6, ETV3, CNTF, LDLR, COX19, SNX19, KDM2A, INPP5J, LLGL1, TSHR, CHMP1A, SOX6, RHPN1, SIRPB1, DDR1, WNT5A, KCNU1, PCBP4, TMSB10, COL28A1, IL36G, HSPA9, CCR7, TH, TLN1, MTUS2, HLX, FXR2, PTGS2, SMO, PELP1, PHKA2, PIWIL3, TMEM100, NCF1, DHX34, PUS10, CORO2B, TCF3, LRRTM2, HSP90AA1, SLC15A4

Column: peerj-13-20467-s006.xlsx-c5_go_v2023_2_Hs_symbols-Unnamed_244
Genes (705): NSUN5, RGPD3, MUC1, BSCL2, EBF1, ETNK2, SH3RF3, FGFR2, HRK, TARBP1, SELPLG, IGHMBP2, DNM2, HEY2, LLGL2, DRD5, TBC1D20, SLC39A5, MDN1, MACF1, MACIR, CDNF, FGFR1, CDC7, LRBA, DND1, CXCL17, EVX2, COMMD3, RBBP8, ITGAV, SLC22A6, NHLH1, COL2A1, KCNN4, KCNA4, NOD2, CEP350, E2F3, RHOB, SPATA4, CEL, TRAF6, CDH11, CNTFR, MTA3, MTA1, HPRT1, CHRNA2, CRYGB, GSTM3, FBXW7, PDPK1, UQCRFS1, EVPL, CD177, RBM15, C8orf44-SGK3, RILPL2, DNAH17, MISP, VDAC2, OXSR1, ERBB4, NTRK2, LATS2, PAFAH1B2, SELE, EPHB2, SMPD4, DACT1, CCR9, KANK2, COX20, ELAVL1, PFN1, GNA12, VTA1, SOAT1, MIMS2, NEDD4, MIEF1, NPR2, PPIH, PRSS23, GLUD1, PRMT7, KLF7, UGDH, SMARCA4, PPEF2, PKHD1, SMARCB1, MRPL12, KDM2B, SNUPN, LIPA, GABRB2, GRIA1, MRPL44, KCNMB2, TERT, XRCC5, LRFN3, KAZALD1, HERC1, DCANP1, INPP5K, SH3GL2, EOMES, LPAR1, DCST1, KITLG, SHISA6, PAPPA2, PAPSS1, PLOD1, GRIK4, MSN, KRAS, GNB3, SACK1H, SOX4, CDC42EP2, PDGFB, RALGPS1, OR4K5, LARP1B, OR4D11, CHRNA4, PLXNA2, SNX25, HNRNPU, GEN1, LARP4B, CHMP1B, EPHX1, CDC16, CYP4F2, SERBP1, FGFR3, MAPK11, EGFR, CX3CR1, MAP3K8, OBSCN, KLHL22, EIF6, STAC3, KIF3B, CACNB4, XRCC1, TUSC2, RAB9B, DKK1, DROSHA, TNRC6A, FN1, MYRF, CYP1B1, RELN, CHAF1B, IGSF23, IL1A, RRN3, FGF21, SOD1, GRM1, CPLANE2, NTF3, TNNI3, SOX11, YTHDF2, PLA2G2F, H2AZ1, RAB35, RDH13, GKAP1, CARD16, KRT12, GZMB, SZT2, GPR15LG, USP6NL, PTPRC, EPRS1, GNAT1, PHF10, GSN, DENND5A, FGF10, SEPTIN9, PDE4B, GAR1, PPARG, EVI5L, CAV2, CHRNB3, KMT2A, CLPX, PLCG2, CLCF1, KCNK18, ZMYM3, HDAC6, IFNAR2, PKP4, HMCES, SNX3, DHX34, CSF1, KCNJ8, PTPN11, FBXL12, RACK1, MYADM, OAT, RFLNB, TANC1, DPF3, OPTC, MYH7, GBA2, GAL, DGLUCY, UNC13D, EFNA3, FOXJ1, IRF4, SERP1, PIWIL4, REN, MED28, CYBB, GAS6, POMT1, NECTIN1, CNOT2, PKP2, MT-ND1, STOX1, CD226, CLSTN3, HIF1AN, CHRM2, CNTN2, SLC10A1, TFAP2B, RHPN2, PES1, IGFBP7, TMEM101, P2RY12, IL12A, CPNE5, CD86, ERO1A, SPC24, DVL1, PEX26, UCN2, GGPS1, MIF, GSTO1, PSMC2, ING3, DAB2IP, TWNK, KIF2C, UTP25, MTM1, KCNA1, SEH1L, IL6ST, FKBP4, DHFR, CECR2, ZC4H2, SLC25A26, HRH1, HDAC8, NFKBIZ, CAV3, TBC1D21, ATP8B4, TGFB1, HSPA6, MRNIP, CHMP4B, CPT1B, NDC1, SCN2B, WT1, MSTN, EIF4E1B, CCN1, SMO, HOXA13, RNF168, TRIM36, EPHB1, IHH, GATA4, TMSB10, CTDP1, TNF, RBM12B, PUS3, SNCAIP, PFKL, CNTN5, LOC102724560, MAP3K4, CDKN2D, E2F7, SEMA3D, HSF1, MC4R, IL18RAP, TBC1D24, CNNM2, NETO1, IFT80, STON2, CIDEA, ELMO1, POLE4, OTOP3, PMEPA1, OTUB1, PBRM1, ELF3, EGLN1, GP1BA, MAP3K13, DHX36, CD74, TICAM2, MICU2, SERF2, GM2A, TMEM38B, SLC2A2, CWF19L2, RBFOX2, NCKAP1, HOXB13, CDC37, INHBA, ZNF385A, CD96, FLCN, COPS9, CD38, IFT52, H2AB3, GPD1, TRARG1, DKC1, WAS, TEFM, WASL, TRIM25, OR2AG2, HMGA2, HAND1, CGA, UBQLN1, CDH26, HDAC1, TGFBR2, SAFB2, TOP2A, BDH1, DDR2, LGALS3, SPTLC1, CACNG4, FAM107A, RASL12, EHD2, GREM1, PON1, TWF1, TNKS, HBEGF, TIPE3, NDUFS4, XPNPEP3, CAPN10, KAT2A, KCNK2, SMARCE1, TLR2, S100P, HDGFL1, PFDN1, ENPP3, KCNC3, KCNJ1, DKKL1, NCK1, RTKN, PDIA3, DNM1L, YBX3, TAMM41, DEFB124, MICAL2, FUCA2, IGF1, DIO1, ITGA3, FCER1A, UNC45B, EMILIN2, TBX20, UBR5, PLN, MGRN1, RAB1A, GSK3A, MTOR, PDE6A, PTK7, GCAT, EDNRA, FAM161A, PHETA1, DPP7, KCNV1, PPP3R1, PTPRJ, NCKAP1L, PCGF2, RFX2, CCL20, EMC9, CEACAM1, PPM1F, ENPP6, OR51B5, LRRC4, CLCN5, NHEJ1, EFNA1, RPH3AL, MTSS2, RPS6KA1, KIF3C, EDA, PITX3, TCTA, TFRC, ERCC2, TMSB15A, PDCD6, FLT4, LECT2, CYP4F22, MCM4, RAB11A, RNF115, CDH9, FKBP10, EPO, MEI4, HABP2, LRRK1, RIPOR2, PIP4K2C, GPER1, SOX17, CPB2, PIGF, IDUA, PLCG1, ZFP37, THRB, CDH13, TLR4, FYN, MAGEA6, PDCD1LG2, RAB3A, FZR1, SASH3, NEK11, PRKAA1, SPRED2, RASAL3, PTPRM, OR4C13, GATD1, RPL11, CTDSP2, CYSLTR1, SYNM, FLVCR2, ZNF207, LINGO2, EXOC3L2, PUDP, PLCB2, HVCN1, PTK6, FMN2, SFRP4, DLX2, CDK10, PSD4, JAK2, CREG1, MCOLN2, RPTOR, GGT7, FANCL, SLC1A3, DNAH10, MAPRE1, CD68, OCRL, KCNJ18, NHERF4, TDRD12, UCP2, EVI5, CLCN6, PTN, TRDN, PUF60, TSTD1, RICTOR, FBXL5, PTPN2, MAPK3, MVD, SLC51A, MYZAP, POLR3D, CDKN1C, SEMA5B, IL36RN, STK11, CENPW, FABP5, EPN2, INS, MAPKBP1, PAK5, HNF1B, SOX8, DDX3X, ENPP2, DRD3, RIPK2, H3C3, NF1, SIRPG, VAX1, LUC7L3, PCID2, EXOSC4, CYP46A1, TNFRSF21, CCN2, MFF, FLNC, LARGE1, PLA2G1B, CTSL, MRPL13, RAG2, SOCS1, ZC3H12A, YAP1, TSPO, GRAMD4, F2, STAT5B, MEAF6, DGKB, PHKB, SLC6A3, CXCL13, SSR3, SPHK2, SDCBP, RPA2, RNF185, FPR2, LILRB1, WRAP53, KCNJ3, RDX, HSPB7, TMEM126A, NODAL, GNL3, PKD1, CDC73, SOCS7, TFDP1, LIG4, MYL3, PTPN6, GORASP1, CANT1, CIB1, CHERP, IRX1, MTA2, ITGB3, SLC27A4, CIBAR1, MTHFS, VPS54, RDH11, EDNRB, LGMN, CTNNBIP1, NAPB, G6PD, INSIG1, TNFSF4, NECTIN2, UTRN, SLC2A1, CTSZ, TGFBR1, FOXN1, HOXB9, DNAJB1, SLC17A9, ROCK2, EVC, SRXN1, TWSG1, IGSF11, CLGN, SERPINA5, MX1, NRCAM, PDPN, GLI2, CDC20B, PTGES3, HYAL2, CCNG2, EPB41L3, CYP26C1, TPH1, SMARCC1, RPS9, TPM1, SF3A3, POU3F1, TNFSF12, SERTAD1, MAP9, HPN, KAT8, TCIRG1, ROR1, CLEC4G, IAPP, PPARA, HRAS, GABRG1, RAB13, LIPT2, FRS3, SYNJ1, IRF1, ZBED2, KSR1, HRC, CXCL10, ARHGAP11B, ELANE, ECPAS, RHOU, CEP250, POLG2, FIBIN, DIAPH2, ROCK1, SANBR, SNTA1, CSF3, ELOVL7, LYN, VEGFA, SDF4, GSDME, PYCARD, IL21R, LZTS1, FASN, HSF2, TNNC1, HECW2, CBLB, RIMKLA, UBD

Column: peerj-13-20467-s006.xlsx-c5_go_v2023_2_Hs_symbols-Unnamed_245
Genes (690): ID2, MFN1, CRIPT, CD80, HLX, TRIB3, PPP2CA, PDE12, DLX4, SHISA7, CITED2, DCC, CER1, DIO2, PLA2G4A, RAB3GAP1, TGFB2, DNM2, IL4I1, FAM20A, LARP4B, SLC51B, RIMBP3, CBARP, CDK11A, CPNE6, FNDC3A, CUL1, PABIR1, HRAS, TBX21, SLC11A1, CXCL8, CHMP2A, KNDC1, SLC1A5, ZFYVE27, RPE65, TBC1D25, GOLGA2, CIBAR2, HOXC10, SEPTIN1, ELK1, DGKG, RNF19A, WWC1, PHIP, PDGFRA, NLRP3, PTGS2, LRRK2, FSHB, SLC30A8, GOT1, DHFR, IL7, SLC17A7, CACNG1, MAPKAPK5, MARK4, HMGB1, IRF3, GNB5, RELA, YEATS2, PTPRC, UBTF, PARL, RELB, USP34, MAP1LC3A, CDH12, HDAC1, DES, RIPK1, ENTPD2, CEP295, KCNC4, SPC25, LRP1, PDX1, PDE5A, SYK, IL12B, CTNND1, IGF1, KCNJ10, TACC1, NOS3, SPRED3, KANK3, PKD1L1, XRCC6, N4BP1, SART3, ING4, NCR1, CLCN7, KRIT1, ROCK2, DAB2IP, HYAL3, P2RY2, LGALS9, SERPINA6, TCP11, GATA5, TSLIG3A, RAB36, PDGFB, VAMP2, RAB1B, EZH2, TNF, GCN1, PPP1R14D, GPC2, TFRC, INSR, CDC23, CCNA1, MCOLN3, TLR9, LMO7, HPX, RFX3, NTRK3, HAVCR2, PUM1, SERPINA7, PPP1R12B, HAPLN2, CTSS, CMAS, SNX6, CLIP3, PRKAA2, TNNT2, DLG1, ITGAX, EXOSC5, RPS3, EIF4G1, KCNJ4, MTA2, HSPA5, SLC25A29, IKBKG, GP1BB, SIRT1, CHRM3, LINGO4, PRMT9, BDH2, RPS6KA2, OR2AJ1, IL37, UCMA, RIPOR1, GCFC2, H2AZ2, EP300, DGKD, IHH, IRF5, CLDN19, MCM5, CSF1R, PIP4P1, FRAS1, SPTLC2, REM1, MARCHF7, EMD, EVI5L, LHCGR, GAPT, CDC14B, TMEM106A, SOCS3, NDUFAF2, RPSA, RABEP1, IGSF21, KCNJ9, CORO1A, SORD, LILRB4, FBLN1, EXOSC3, PPARD, SBNO2, CYFIP1, ROR2, LEF1, CNOT3, EGF, MTPN, CXCL16, UCN, GBF1, DEF8, NECTIN2, CD14, VDAC3, BTBD9, FGFR2, XRCC2, SMARCC1, TNKS2, PHF2, PPARA, H2AC1, MKKS, CDH5, GAK, NCKAP1L, STX3, PLEKHA5, PEAK1, PTPN23, VCAN, MAP6, RIMKLB, CYRIB, POMT2, CDC20, CENPX, LCK, GPER1, ITGA4, IFT57, EPO, PPARGC1A, KMT2E, OR4L1, DACT2, UPB1, FCGR2B, CDC42, TLR3, FANCA, PLXNA3, RBM14, MAP1A, DDRGK1, MST1R, TMSB15B, SMCHD1, TRAP1, CYP27A1, PHETA2, HACL1, MAGI2, DNHD1, TP53BP1, CLU, FOXP1, E2F8, CDH2, HGF, IGFBPL1, RASGRP1, KCNV2, MAPK1, FLOT1, TAOK2, SOX9, TFAP2A, EPN3, DRD3, MSX1, SCGB1A1, CSF3, DRAM1, ZMYM4, NDC80, TEX261, CDK6, MAPT, TDRD9, RAB14, OLAH, MSX2, CHCHD10, CAPN2, CDC37, STRADA, PTCH1, HMCN2, SMARCAD1, TH, NONO, SNAPIN, TNFAIP3, RALGPS2, GRIK5, PDE6B, IKZF3, SOS1, COL3A1, SMARCB1, KLHL25, TRIM37, HDGF, STING1, CDY1, TRMT10B, UBE2K, DNAAF4, SFRP5, CTNNB1, SOX8, TPH2, PPP3R2, RORA, MVK, WNK1, UBQLN2, EXOSC2, F2R, RIMS1, TUBA1A, PTPRD, OTOL1, CEP41, PLCB3, NHS, TOM1L1, RAP1GDS1, LAMTOR1, P2RX1, VAMP7, HTR1A, TMSB15A, COX4I1, CHRNB4, FANCM, PXYLP1, VCL, TREX1, SOX7, CPTP, TNFRSF4, GGTA1, OPTN, POLRMT, SLC39A8, SEMA3E, SF3B1, METTL16, SEMA6A, LIPG, CHP1, CGAS, DHX35, KIAA0586, YIPF5, PKD2, RAB26, CDCA5, MTA3, RNF121, FBXL13, TCHP, PFDN2, NAA80, THRSP, TICAM1, SASH1, TP53INP1, TP53, RBL1, DNM3, PHKG1, MYL4, VIL1, GREM1, PLA2G7, MIF, RUFY3, INO80, PAIP1, UBR3, MAGOH, GTPBP1, GABRB3, PLCH1, PLD6, GUCA1ANB-GUCA1A, TFR2, ARL2, DNAJC30, KCNMB4, ERCC5, GNAI2, DACT1, TBX3, ELAVL4, OR4C15, OC90, CSH1, SLC2A4, CYP4A11, RGPD4, KRT16, CHRNA5, SCN3A, RPL26, MECP2, FGL2, GABARAP, RASA1, PPM1A, EBI3, FN1, CAV3, HSP90B1, CD3E, TRIM27, SELL, TMEM65, PLOD2, ERFE, GRAMD2B, FXR1, TAF15, HDGFL2, HNF4A, SHPRH, SOD1, KCNJ2, EFNA4, LRFN4, EEF1AKMT3, TCF7L2, KCTD1, H3-3A, GNA13, MCHR1, PFKM, ATP9A, GRIK2, PLCG2, IL22RA1, RRAGA, MLH1, SLC22A7, GATM, SLC18A2, PPIA, CYP4F3, CHRNA3, PTPRZ1, EPHB2, HPS4, KIF4A, MICU3, UCN3, FGF22, JAK3, MAEA, NEURL1, POLR3F, DROSHA, YTHDF1, NR1H4, FADD, LRRC4B, COA3, HAND2, LCN1, PDPN, TERF1, FOXO3, MRPL45, ENTHD1, NAP1L1, SRI, PTPRB, SPC24, MAK, OR51B6, PTPRO, EP400, RYR1, SOAT2, IRX2, CNTN2, CCNH, NHLH2, PAPSS2, DNAH2, KDM4A, FGF13, CPT1C, CBLN1, FLNA, TRAF3IP2, HSP90AA1, HRH3, TGFBR3, EFEMP1, PEX3, NETO2, HIP1R, KIF3C, PPP1CC, CTDSPL, EPPIN, MTSS1, PCK1, PHF5A, MAPK14, HRH2, SNX9, MX2, GNAT1, SH3GLB1, GRM2, TFB1M, INHBB, CRYGC, NDUFS5, PLA2G10, FZD5, KCNA5, EPB41L4A, CLEC7A, TNFSF13, SNF8, DEFB125, CXCL11, RET, CILP, TNFRSF11A, INSIG2, TGFA, MUS81, DIPK2A, NFIB, TUNAR, KAT5, ILK, PLAG1, EVL, CDKN3, UTP3, CELF1, SYNJ2, CXCL10, RARRES1, MT-ND2, EMP2, PHOX2B, SLC6A4, RGL2, CXXC1, OR4D2, TOM1, MYH9, LARP6, DXO, VTI1B, ITGAV, CCL21, EREG, KCNK3, GAL3ST1, CACNG5, COMMD9, EBF2, THY1, CAPRIN2, ELF4, GNPTG, DVL2, NAPEPLD, NANOS1, GFI1, INPPL1, GUCY1A1, PSMC3, EXOC3L4, ZFP36, NCK2, MYL11, HECTD1, CD24, E2F4, EIF2AK4, RBPJ, RINT1, MED29, DLD, HSF2BP, GRAMD2A, FCGR1A, KCNK2, PTPRT, ZNF655, TNNI1, EPS8, DHX58, TUT4, POU3F2, PARK7, CRHBP, MAPK9, CYP8B1, PUM2, JAK1, NIPBL, NRG3, KMT5B, STOM, MRPL13, SORT1, WNT3A, CDC42EP3, CCRL2, PTPRR, PDE4D, CNNM3, RAB21, NTRK2, GABRG2, RPL3L, SOX18, DNAH11, SFRP1, ELAC1, RPA3, H3C4, LILRB1, ZFP57, RNF8, FAS, ZNF304, CD1D, FKBPL, HDAC10, EDA2R, SNX33, EIF4E2, IRF7, CELSR1, CNTN6, MEIKIN, GCNA, CLCN6, PLEC, PUS7, GZMB, GLI3, RPL11, HOXA5, FBP1, NEDD4L, EIF2AK3, ENPP7, ELMO2, DCST2, ZIC2, FBXL7, CDHR3, FKRP, MYO15A, SLC1A4, MYADM, PIGG, KIF3A, TLE1, CEBPB, MIEF2, SERPINB3, HSPA1A, REEP6, CACNA1B, NEK2, RNF216, PTPN11, FKBP4, IL13, KNG1, GRN, ERP44, PFN2, IL1B
